Source: Rummagene, which extracts columns of genes from supplementary tables. Genes are given as human symbols even where the study used another organism, and not in the table's order.

Genes (11): CLDN1 CLDN2 GAPDH IL10 IL6 OCLN PTGER3 PTGER4 PTGES PTGS2 TJP1
Column: fvets-12-1638245.nxml-Table_2-Genea

Paper: PMC12277146
